Paper: PMC10844825
Source: Rummagene, which extracts columns of genes from supplementary tables. Genes are given as human symbols even where the study used another organism, and not in the table's order.

Column: mmc3.xlsx-subselected_genes-Unnamed_7
Genes (49): ARHGAP20 ARHGAP25 CCND1 CDC42BPA CDCA2 CENPK CHORDC1 COL12A1 DDAH1 DIAPH3 DNAJC13 EHBP1 EIF3CL ENPP4 EPB41L5 ERAP2 GLRB GLUD2 GRB10 INPP4B KIF5B KITLG LXN MAMLD1 MAP4K4 MGP NID2 NOTCH2 NUP205 PBX1 PDE4B PDE4DIP PIAS3 QKI RARB RCBTB1 RPS6KA3 RUNX1T1 SEMA3A SH3KBP1 SMAP1 SMC5 SNRK TAOK3 TM9SF3 TPR TRAK2 ZBED8 ZC3H13

Column: mmc4.xlsx-2h_MPO_treatment_vs_control-Unnamed_7
Genes (1317): A4GALT AAK1 AASS ABCA10 ABCA3 ABCA6 ABCA7 ABCA9 ABCB11 ABCC2 ABCC3 ABCD1 ABHD15 ABHD2 ABI3BP ABRACL ABTB3 ACACB ACAD11 ACER2 ACKR3 ACOT11 ACTC1 ACVR2A ADAMTS18 ADAMTS4 ADAMTS6 ADAMTS9 ADAP1 ADGRF5 ADGRG6 ADM ADM2 ADPRH ADRA1D ADRA2C ADRB2 ADRM1 AFF1 AFF3 AGAP1 AGFG2 AGPAT2 AHCYL2 AHNAK AHNAK2 AHRR AJM1 AKAP11 AKAP9 ALDH1L2 ALDH5A1 ALG10B ALS2CL ANAPC1 ANAPC15 ANGPT1 ANK3 ANKDD1A ANKEF1 ANKH ANKLE1 ANKRD1 ANKRD28 ANKRD33B ANKRD36 ANKRD36B ANKRD36C ANKRD44 ANKS1A ANKS6 ANLN ANO2 ANO4 ANO8 APC APLF APLN APOB APOBEC3D APOL6 APOLD1 APOOL APPL2 ARAP2 ARFGEF2 ARHGAP22 ARHGAP25 ARHGAP28 ARHGAP35 ARHGAP6 ARHGEF10L ARHGEF11 ARHGEF12 ARHGEF2 ARHGEF28 ARHGEF6 ARL10 ARL11 ARL4C ARMCX5 ARPIN ARRB1 ARSG ARSJ ART4 ASB1 ASCC3 ASH1L ASPM ASXL2 ATF3 ATG16L2 ATM ATOH8 ATOSB ATP11A ATP2B4 ATP5MF ATP7A ATP8A2 ATRX AUTS2 B3GALNT1 B3GNT9 BAG3 BAMBI BAZ2B BBS12 BBX BCL2L11 BCL6B BCORL1 BDKRB2 BDP1 BEST1 BEST3 BHLHE40 BICRAL BIRC2 BIRC6 BLOC1S5 BLTP1 BMAL1 BMF BMP2 BMPR1A BMPR2 BNC2 BPTF BRCA1 BRCA2 BRWD3 BTG1 C12orf60 C14orf132 C15orf62 C1orf115 C1orf226 C21orf58 C2CD2 C2CD4B C3orf52 C5 C6orf141 CABP4 CACNA2D1 CACNG6 CAMK2N1 CAND2 CAPNS2 CARD8 CAVIN2 CBARP CBFB CBL CBX2 CBX5 CCBE1 CCDC144A CCDC15 CCDC150 CCDC157 CCDC191 CCDC30 CCDC59 CCDC68 CCDC88C CCDC9B CCL2 CCNJL CCR10 CCRL2 CD109 CD55 CD58 CD93 CDC26 CDC42BPA CDC42EP1 CDC42EP3 CDCP1 CDKL1 CDKL5 CEACAM19 CEBPG CELSR2 CENPE CENPF CENPI CEP128 CEP192 CFAP119 CFAP161 CFAP20DC CFAP251 CFAP44 CFAP45 CFAP54 CFAP97 CGNL1 CH25H CHAC1 CHAMP1 CHD6 CHD9 CHKA CHST11 CHST15 CHST3 CHST7 CHSY3 CIC CIT CLCF1 CLCN5 CLDN5 CLEC16A CLEC2B CLIC2 CLK1 CLK4 CLMN CMPK2 CMTM1 CMTM8 CNNM2 CNTNAP3 COL12A1 COL17A1 COL4A6 COL8A2 COLEC12 COX16 CPLANE1 CPNE5 CPNE8 CPS1 CRACR2B CRYBG1 CSF3 CSKMT CSMD3 CTC1 CTDSPL CXADR CXCL1 CXCL12 CXCL2 CXCR4 CXXC5 CYB5R5 CYP1A1 CYP1B1 CYP2S1 CYP4V2 CYP51A1 DACT3 DAGLA DAPK1 DAPK3 DCLK1 DDHD1 DDIT3 DDIT4 DDIT4L DDR2 DDX17 DDX60 DDX60L DENND4A DENND4C DEPP1 DHRS13 DICER1 DIS3L DISP1 DKK1 DKK2 DLG1 DLL1 DLL4 DLX1 DLX2 DMD DMXL1 DMXL2 DNAH1 DNAH8 DNAJC13 DNASE1L2 DNHD1 DNM3 DOCK1 DOCK10 DOCK5 DOCK9 DOP1B DPF3 DPY19L2 DPY19L3 DRAXIN DRP2 DST DTWD2 DUSP4 DUSP8 DYNC1H1 DYNC1I1 DYNLL1 DYRK3 E2F4 E2F5 E2F8 EBF3 EBLN2 EDEM3 EDNRB EEA1 EEF1AKMT2 EEF1E1 EEF2K EFCAB13 EFNB2 EFR3B EGR1 EHD3 EID2B EID3 EIF3CL EIF4A1 EIF5A2 ELAVL2 ELF4 ELFN1 ELMO3 ELOVL4 EMILIN2 EML6 ENC1 ENKUR ENPP4 ENTPD5 ENTREP1 EPG5 EPHA5 ERC1 ERCC6L2 ERF ERN1 ERV3-1 ESM1 ETS2 ETV1 EVC EXOC6B F2RL3 FABP4 FAM107A FAM110A FAM111A FAM124A FAM131B FAM20C FAM221A FAM228B FAM229B FAM78A FAM89B FAT4 FBLN7 FBXL18 FBXO32 FBXW8 FCRLB FER FER1L6 FGD6 FGF16 FGF18 FGF5 FGFR3 FILIP1L FLRT2 FMNL2 FOSB FOSL2 FOXC1 FOXF1 FOXO3 FRAS1 FREM3 FRMD6 FRMD8 FSD1L FSIP1 FSTL3 FSTL5 FUT1 FYCO1 FZD1 FZD7 G0S2 GAB2 GABARAPL1 GADD45B GALNT4 GAREM1 GARRE1 GAS2L3 GATA2 GATA6 GBP2 GCH1 GCKR GCNT1 GCNT2 GHR GIMAP5 GIMAP6 GIN1 GJA4 GLCE GLDC GLI2 GLI3 GLRB GLUD2 GMFB GNB3 GNL3L GNRH1 GPAT3 GPATCH2L GPD2 GPR137C GPR146 GPR155 GPR75 GPRC5A GPRC5B GRAMD1B GRAMD1C GRAP GRB10 GREM1 GRHL1 GSAP GSDMB GSDMC GSTCD GTF2B GUCY1A1 GVQW3 HABP4 HCN2 HDAC4 HDIP1 HEATR5B HECTD4 HEG1 HELZ HERC2 HERC4 HES4 HEY1 HEY2 HHEX HIC1 HIF3A HMCN1 HMGN2 HMOX1 HNRNPA1 HNRNPA1L2 HOXA10 HOXA3 HOXA9 HOXB3 HOXD3 HS3ST1 HSPA4L HSPE1 HSPG2 HTR1B HUWE1 ICAM1 ICOSLG ID1 ID2 ID3 IER5L IFIH1 IFNE IGFBP1 IGFBP3 IGFBP4 IHO1 IL11 IL15 IL16 IL17RD IL1RAPL1 IL21R IL4I1 IL4R IL6 IL6R INAFM2 INCENP INKA2 INPP5D INSIG2 INSYN2B IPPK IQGAP3 IRAK2 IRAK3 IRF6 IRS2 ITGA2 ITGA4 ITGB4 ITGB8 ITPKB ITPR2 ITPR3 ITPRID2 ITPRIPL1 JADE2 JAG1 JAG2 JARID2 JAZF1 JCAD JDP2 JPH1 JUN KANK1 KAT6A KAZALD1 KCMF1 KCNAB2 KCNJ15 KCNK13 KCNT2 KCTD15 KDM3A KDM7A KDR KIAA1549L KIAA1614 KIAA1958 KIF14 KIF15 KIF16B KIF19 KIF20B KIF21B KIF26A KIT KITLG KLF12 KLF4 KLHDC1 KLHL11 KLHL3 KLHL36 KMT2A KMT2C KMT2D KNL1 KNTC1 KRT15 KRT7 KSR1 KSR2 L2HGDH LAMA3 LAMA5 LAMC2 LASP1NB LBH LCA5L LEF1 LEPR LGALS9 LGR4 LHX6 LIMD2 LIN7B LIPG LITAF LMBRD2 LMO2 LNPEP LNX1 LNX2 LPAR1 LPAR6 LPIN1 LPIN2 LPIN3 LPP LRATD2 LRBA LRFN1 LRIF1 LRIG1 LRP1 LRP8 LRRC4 LRRC4B LRRC61 LRRK2 LTB4R LTN1 LYL1 LYN LYPD6 LYSMD2 LYST MACF1 MAFF MAFK MAGI2 MAN1A2 MANEA MANSC4 MAP10 MAP1A MAP3K5 MAP3K7CL MAP3K8 MAPKBP1 MARCKSL1 MAVS MBD5 MBNL3 MBOAT1 MBP MCC MDFI MDN1 MED1 MED26 MEF2A MEI1 MERTK MET METRNL MGA MGAT5 MGAT5B MGP MID1 MID2 MIDEAS MINAR1 MINDY2 MKI67 MMD MMP16 MMP24 MNT MOCOS MON1B MPDZ MPZL2 MREG MRPS18C MRTFB MSX1 MT1E MT1X MT2A MTCL2 MTERF2 MTHFR MTMR4 MTURN MTUS1 MTX3 MVB12B MYCBP2 MYEF2 MYO16 MYO5A MYO9A MYOM3 MYRFL MYRIP N4BP3 NAALADL2 NAB2 NAGS NALCN NARF NBEA NBEAL1 NBEAL2 NCOA2 NCR3LG1 NDUFAF4 NDUFC2 NEB NECAB3 NEDD4L NEDD9 NEK1 NEK10 NEU3 NEURL1B NF1 NFAT5 NFATC1 NFIB NFKBIE NHERF2 NHLRC2 NHLRC3 NHSL2 NHSL3 NIBAN1 NKTR NKX2-5 NLGN1 NLGN4Y NNMT NOG NOS1AP NOTCH1 NOTCH2 NOTUM NOX4 NPAS1 NPIPB4 NR2C2 NR3C1 NR3C2 NR4A1 NR5A2 NRG1 NRG3 NRROS NRXN3 NSD1 NUAK1 NUDT4B NYAP1 OAS1 OAS2 OAS3 OLFML3 ORC6 OSGIN2 OSMR OTUB2 P2RX7 PABPC1L PALM2AKAP2 PANK1 PARD3B PARP14 PARP4 PARP9 PAXX PBX1 PCDH1 PCDH12 PCDHAC2 PCDHGA6 PCDHGB4 PCGF1 PCNT PDCD2L PDCD4 PDE10A PDE1C PDE3A PDE8A PDGFA PDGFB PDP2 PDPR PEAK1 PEAR1 PER2 PER3 PET100 PFKFB4 PGAP1 PGF PGPEP1 PHETA1 PHEX PHF21A PHKA1 PHLDB1 PHLDB2 PHOSPHO1 PIEZO2 PIK3AP1 PIK3C2A PIK3C2B PIK3CG PIKFYVE PIM3 PITPNC1 PKDCC PKP2 PLA2G4A PLBD2 PLCB4 PLCXD2 PLD1 PLD6 PLEKHA3 PLEKHF1 PLEKHG1 PLEKHM3 PLEKHO1 PLK3 PLPP3 PLPP4 PLXNA4 PMCH PMEPA1 PNMA2 PNRC1 PODXL POLQ POMK POMZP3 POPDC3 POU2F2 PPARA PPARG PPARGC1B PPFIBP1 PPM1F PPM1L PPP1R12B PPP1R3C PPP2R2C PRDM1 PRDM5 PRICKLE2 PRKAA2 PRKCA PRKD1 PRKD2 PRKDC PROSER2 PROX1 PRR13 PRRC2C PRRT2 PRRX2 PSD3 PSPC1 PTCHD4 PTGS2 PTHLH PTP4A3 PTPN13 PTPN22 PTPN4 PTPRD PTPRG PTTG1 PTX3 PUS3 PXDC1 QNG1 RAB11FIP1 RAB20 RAB30 RAB31 RAB32 RAB3IP RAB5B RAB6B RAD50 RAI2 RALGAPA1 RALGAPA2 RALGDS RAMP2 RANBP17 RAPGEF4 RAPGEF5 RAPH1 RARG RASAL2 RASGEF1A RASGRP3 RASL10A RASSF2 RASSF4 RBM15 RBM24 RBMS2 RBMS3 RBPMS2 REL RELB RELL1 RELN RELT REPS2 RESF1 REST REV3L RFFL RFLNA RFTN1 RFTN2 RFX2 RFX3 RGCC RGL1 RGP1 RGPD8 RGS14 RGS17 RGS7BP RHBDF2 RHOB RHOBTB1 RICTOR RIGI RILPL2 RND1 RNF103 RNF122 RNF125 RNF217 RNF24 ROBO1 ROCK2 ROM1 RP1L1 RP9 RREB1 RSKR RSPH3 RSPO3 RSRP1 RTKN2 RTTN RUNX1T1 S1PR3 SAMD1 SAMD10 SAMD11 SAMD5 SAMD9L SASH1 SAT1 SATB1 SAV1 SBF2 SCAPER SCHIP1 SCML2 SCN5A SCN8A SCN9A SDK1 SEC31B SELE SEMA3A SEMA3D SEMA3G SEMA4B SEMA4C SEMA4D SEMA4G SERINC5 SERPINB8 SERTAD1 SERTAD3 SETMAR SFMBT1 SGK3 SGMS2 SH2D3C SH2D4A SH3BP5 SH3PXD2B SH3TC2 SHANK1 SHC3 SHISA2 SHPRH SHROOM2 SIK1 SIPA1L3 SIRPA SIX2 SKI SLAIN1 SLC12A6 SLC16A3 SLC16A7 SLC19A2 SLC1A1 SLC23A3 SLC25A34 SLC26A4 SLC2A12 SLC30A1 SLC30A4 SLC35G2 SLC38A2 SLC39A10 SLC40A1 SLC46A1 SLC4A7 SLC4A8 SLC5A4 SLC60A2 SLC66A2 SLC6A16 SLC9A7 SLC9A9 SLF2 SLFN13 SLFN5 SLIT2 SLX4IP SMAD1 SMAD6 SMAD7 SMAD9 SMAP1 SMARCD3 SMCHD1 SMCO4 SMCR8 SMG1 SMIM13 SMIM43 SMN1 SMN2 SMOX SMURF2 SNAI1 SNAI2 SNPH SNRK SNRPA1 SNX29 SOBP SOCS1 SOX13 SOX18 SOX7 SP6 SPAG1 SPECC1 SPG11 SPIN4 SPRED3 SPTB SPTBN5 SRGAP2B SRGAP2C SRRM2 SRRM3 SS18L1 SSH2 SSPN SSTR5 ST8SIA6 STARD8 STARD9 STC1 STK38L STK4 STX11 STX17 STX1A STX3 SYN2 SYNE1 SYNE2 SYNE3 SYNM SYT15 TACC1 TAF1 TAF13 TAGLN TAMALIN TANC1 TAOK1 TAX1BP3 TBC1D2 TBC1D30 TBC1D8B TBCK TBPL1 TBXAS1 TCF7 TCF7L2 TCIM TDRD10 TEAD3 TEC TEF TENM3 TENT5A TET3 TEX15 TGFA TGFB1 TGFB3 TGFBR2 TGFBR3 TGFBRAP1 TGM1 THBD THEM6 THSD1 THSD4 THSD7A TLL1 TLN2 TMC7 TMCC1 TMCC3 TMEM140 TMEM170B TMEM204 TMEM268 TMEM41B TMEM70 TMEM86A TMIE TMIGD3 TMPPE TMTC2 TNFAIP3 TNFRSF10A TNFRSF10C TNFRSF10D TNFRSF12A TNFRSF19 TNFSF15 TNIK TNRC6C TOB2 TOP2A TOX TPD52L1 TPM1 TRA2A TRAM2 TRANK1 TRAPPC2B TRAPPC6A TRERF1 TRIB1 TRIB3 TRIM14 TRIM24 TRIM36 TRIM44 TRIM56 TRIM66 TRMT10C TRNP1 TRPC3 TRPM7 TRRAP TSC22D4 TSHZ1 TSKU TSPAN13 TSPAN8 TTBK2 TTC13 TTC21A TTC28 TTLL3 TTLL7 TUBD1 TULP4 TXK TXNL4B TYRO3 UAP1 UBE2B UBE2QL1 UBR4 UBTF UBXN2B UCHL3 UHRF2 UNC5B USF3 USP24 USP32 USP34 USP9Y UTRN VASN VAV3 VEGFC VGLL3 VIPR1 VLDLR VMP1 VPS13A VPS13B VPS13C VPS13D VPS8 VWA1 WDFY3 WDR27 WDR7 WDR81 WHRN WNT7B WNT9A WSCD1 WTIP XIRP2 XRN1 XYLB YIPF5 ZBED6 ZBED8 ZBTB16 ZBTB2 ZBTB37 ZBTB8A ZC3HAV1 ZC3HAV1L ZCCHC2 ZDBF2 ZDHHC11 ZDHHC20 ZDHHC23 ZFHX2 ZFP36L1 ZFP82 ZFPM1 ZFPM2 ZGRF1 ZHX3 ZMAT1 ZMYM3 ZNF114 ZNF117 ZNF124 ZNF132 ZNF140 ZNF222 ZNF239 ZNF273 ZNF286A ZNF292 ZNF316 ZNF318 ZNF365 ZNF366 ZNF423 ZNF438 ZNF44 ZNF503 ZNF516 ZNF547 ZNF550 ZNF566 ZNF582 ZNF583 ZNF586 ZNF613 ZNF620 ZNF621 ZNF654 ZNF696 ZNF704 ZNF738 ZNF792 ZNF81 ZNF821 ZNF836 ZNF852 ZNF860 ZSCAN30 ZSWIM9 ZYG11B

Column: mmc4.xlsx-8h_MPO_treatment_vs_control-Unnamed_7
Genes (319): ABCA3 ACP5 ACSS1 ADAM19 ADAMTS10 ADAMTS18 ADAMTS3 ADAMTS4 ADGRF5 ADM5 AHRR AIF1L AKR1C3 AKR1E2 ALDH1A1 AMPH ANKRD36 ANKRD36B ANKRD36C ANKRD44 AOC2 APLN APOB APOL6 APOLD1 ARG2 ARHGAP25 ARHGAP4 ARL4C ART4 ASPM BCAS4 BCL2 BHLHE40 C15orf62 C2orf66 C5 CACNB1 CACNG6 CADM3 CAMK1D CAMKMT CCBE1 CCDC144A CCDC15 CCDC150 CCDC68 CCL2 CD34 CD47 CD82 CDC42EP5 CDCP1 CDK1 CEACAM19 CELF2 CENPI CEP128 CEP72 CFAP20DC CFAP263 CFAP44 CHST1 CHST15 CKAP2L CLDN14 CLIP3 CLK1 CLK4 CLMN COL17A1 COL1A2 COL27A1 CORO2B CPAP CPNE5 CRACD CRACR2B CREBRF CREG2 CRYBG1 CSF3 CXADR CXCL1 CXCR4 CYP1A1 CYTL1 DCLK1 DDIT4L DIXDC1 DMD DNAH1 DNAH8 DPF3 DPY19L2 DUSP5 DYNC1I1 DYSF EGR1 EIF3CL ENKUR ENPP4 EPHX4 ERC2 ERCC6L2 ERV3-1 EXOC3L1 F2RL3 FABP4 FAM107A FAM111A FAM131B FAM167B FAM89A FAT1 FBXO36 FGF16 FGFR3 FOSL2 FOXP2 FSTL5 G0S2 GAREM1 GCHFR GLDC GLI2 GLIS3 GLRB GNB3 GNG2 GNRH1 GPRC5B GRAMD1B GSDMC HEY2 HIVEP1 HSPA4L IFIH1 IL18R1 IL1A IL33 IL33R INCENP IRF6 IRS2 ITPKB JAG2 KCNAB2 KCNMA1 KIAA1958 KIF14 KIF15 KIF19 KIT KLF11 KLF15 KLHL13 KLRG1 KNL1 KRCC1 KRT15 KRT7 LAMA3 LEPR LGALS9 LHX6 LIPG LMO7 LPAR1 LPIN1 LRRC4 LRRK2 LSR MAGI2 MAP10 MAP2 MERTK METTL4 MGP MIB2 MINAR1 MKI67 MMP24 MOCOS MPP4 MSR1 MTURN MYEOV MYO1B MYO5C MYOM3 N4BP3 NALCN NDRG4 NEK10 NFATC2 NHSL2 NOG NPC1 NR3C2 NRIP1 NRROS NTSR1 OAS2 OAS3 OLFML3 OSBP2 OSMR P2RY2 PALD1 PALM2AKAP2 PARD3B PARP14 PARS2 PCDH12 PCDH9 PEAK1 PER3 PEX11A PFKFB3 PGF PIK3IP1 PLA2G4A PLAC8 PLAU PLCB2 PLEKHG1 PLPP4 PLS1 PNMA2 PNPLA3 POLQ POMK POU2F2 PPM1L PYCR3 RAB3IP RAB40B RAB6B RAI2 RAP1GAP2 RARB RASAL2 RASSF2 RASSF4 RBM15 RBM44 RFLNA RGL1 RHPN1 RIGI RNF182 RSRP1 RTKN2 RTTN SAMD5 SAMD9L SAT1 SCHIP1 SCN9A SEMA3G SERPINB1 SIK1 SIPA1L2 SLC16A7 SLC25A42 SLC29A4 SLC40A1 SLC8A1 SLC9A7 SMAD1 SMAD6 SMAD9 SP6 SPIN4 SPRY4 SRRM3 STC1 STK32B SYK SYT1 TAGLN THSD4 TLR3 TMEM158 TMEM163 TMEM37 TMIGD3 TMTC2 TNFAIP3 TNFRSF19 TOB1 TOB2 TOP2A TP53I11 TPK1 TPM1 TRNP1 TTLL7 UNC13B UNC5A UNC5B VAV3 VIPR1 VLDLR VPS13A WDFY2 WNT9A ZBED8 ZBTB16 ZFP82 ZNF251 ZNF256 ZNF441 ZNF565 ZNF583 ZNF594 ZNF701 ZSWIM6

Column: mmc4.xlsx-8h_Q91T_treatment_vs_control-Unnamed_7
Genes (211): ABCA3 ADGRF5 AIF1L ALDH1A1 ANKRD36 ANKRD36B ANKRD36C APLN APOB APOL6 AQP1 ARHGAP25 ARL4C ART4 BDNF BHLHE40 BIRC3 C15orf62 C21orf58 CACNG6 CAMKMT CCBE1 CCDC150 CCDC68 CD34 CD82 CDCA4 CDCP1 CDK1 CEP128 CFAP263 CHST1 CKAP2L CLDN14 CLK1 CLK4 CLMN COLQ CORO2B CPNE5 CREBRF CREG2 CRYBG1 CXADR CXCL1 CXCL2 CXCL8 CYP1A1 DDIT4L DIXDC1 DMD DNAH8 DOK5 DUSP5 EGR1 ENKUR ENPP4 EPHX4 ERC2 F2RL3 FAM107A FAM110D FAM167B FAM89A FAT1 FBXO36 FGF16 FOXP2 FSTL5 G0S2 GJA4 GLCCI1 GLI2 GLRB GNB3 GNG2 GPC5 GPRC5B GSDMC H1-0 HES2 HJURP HSPA4L ICAM1 IL17RE IL18R1 IL1R1 IL33 IL33R INCENP INKA2 ITPKB JAK3 JUN KCNJ2 KCNMA1 KCTD16 KIT KLHL13 KRCC1 KRT7 LGALS9 LHX6 LIMD2 LIPG LMO7 LPAR1 LRRC4 LRRK2 MAGI2 MAP10 MERTK MGP MINAR1 MMP24 MOV10L1 MPP4 MYEOV MYO5C MYOM3 N4BP3 NALCN NFATC2 NIBAN1 NOG NPAS1 NR3C2 NRROS NTSR1 OLFML3 OTOGL OVGP1 PALD1 PCDH12 PCDH17 PER3 PGF PIK3IP1 PKP2 PLA2G4A PLAU PLCB4 PLEKHG1 PLPP4 PM20D2 PNMA2 PPM1L PYCR3 RAB36 RAI2 RBM15 RELB REXO5 RHOB RHOU RHPN2 RND1 RNF182 RTKN2 RTTN SAT1 SCHIP1 SCN5A SCN9A SELE SELL SEMA3G SENP8 SERGEF SERTAD4 SESN3 SH3TC2 SIPA1L2 SLC40A1 SLC6A15 SLC7A2 SMAD1 SMAD6 SMAD9 SPRY4 STAMBPL1 STC1 STK32B SYK TAGLN TEF THSD4 TMEM170B TMEM37 TMTC2 TNFSF10 TNFSF18 TNFSF4 TOP2A TP53I11 TRIB1 TRPC4 UBE2C UNC5B VAV3 VIPR1 VLDLR VSIG2 WDR31 WNT9A YIPF5 ZBTB16 ZDHHC23 ZFP82 ZNF251 ZNF256

Column: mmc4.xlsx-overlap_2h_MPO_vs_MPO_ChIP-Unnamed_1
Genes (405): ABCA7 ABCC3 ABRACL ACER2 ADAMTS4 ADM ADRB2 ADRM1 AGPAT2 AHNAK AHNAK2 AHRR AJM1 AKAP11 AKAP9 ALS2CL ANAPC1 ANKRD33B ANKRD36 ANKS6 ANLN ANO2 APC ARFGEF2 ARHGAP22 ARHGEF12 ARHGEF28 ARL4C ARRB1 ARSJ ASXL2 ATG16L2 ATM ATOH8 ATOSB ATP2B4 BAMBI BCL2L11 BCL6B BDP1 BHLHE40 BICRAL BIRC6 BMF BMPR2 C1orf115 C21orf58 C2CD2 CAMK2N1 CBFB CBL CBX2 CBX5 CCDC9B CD58 CD93 CDC42EP1 CEBPG CENPE CHAC1 CHD6 CHD9 CHST11 CHST3 CHSY3 CIC CLCF1 CLDN5 CLK4 CNNM2 COL12A1 COX16 CPNE5 CRACR2B CXADR CXCL1 DAGLA DAPK1 DAPK3 DDIT4 DDX17 DENND4C DLL1 DLL4 DLX1 DLX2 DMXL2 DNAJC13 DOCK5 DOCK9 DPF3 DUSP4 DUSP8 DYNC1H1 E2F8 EEF2K EFCAB13 EFNB2 EGR1 ERCC6L2 ERN1 ETS2 ETV1 EVC EXOC6B FAM107A FAM110A FAM124A FAM20C FAM78A FAT4 FBXO32 FBXW8 FMNL2 FOSB FOSL2 FOXC1 FOXO3 FSTL3 FYCO1 GAB2 GADD45B GIN1 GLCE GLI2 GLI3 GMFB GPD2 GPR146 GPRC5B GSTCD HEATR5B HEG1 HELZ HERC4 HEY1 HHEX HIC1 HMGN2 HMOX1 HNRNPA1L2 HOXA9 HOXB3 HS3ST1 HSPA4L HSPE1 HSPG2 HTR1B ID1 ID3 IGFBP4 IL4R INAFM2 IRAK2 ITGA4 ITGB8 ITPKB ITPR2 ITPR3 ITPRID2 JADE2 JAG2 JUN KAT6A KAZALD1 KCMF1 KCNAB2 KCTD15 KDR KIF14 KITLG KLF4 KLHDC1 KLHL11 KMT2D KNL1 KRT15 KRT7 KSR1 LAMA5 LIMD2 LIPG LMBRD2 LNPEP LNX1 LPIN3 LPP LRBA LRIG1 LRP1 LRP8 LRRC4 LTN1 LYL1 LYN MAFF MAFK MAN1A2 MAP3K8 MAPKBP1 MARCKSL1 MDFI MDN1 MERTK METRNL MGA MGAT5 MGAT5B MIDEAS MKI67 MNT MRTFB MT1X MT2A MTCL2 MYCBP2 MYO5A N4BP3 NAALADL2 NAB2 NAGS NARF NBEAL2 NCR3LG1 NDUFAF4 NECAB3 NEDD4L NEK10 NF1 NFATC1 NFKBIE NHERF2 NKTR NKX2-5 NOTCH2 NR3C1 NR3C2 NR4A1 NUAK1 ORC6 PARD3B PARP14 PAXX PBX1 PCDH1 PCGF1 PDCD4 PDE8A PDGFA PDGFB PEAR1 PER3 PGF PHETA1 PHF21A PHLDB1 PHOSPHO1 PIK3C2A PIK3C2B PIM3 PITPNC1 PLBD2 PLCB4 PLD6 PLEKHA3 PLEKHF1 PLEKHO1 PLK3 PLXNA4 PODXL POMK PPARGC1B PPM1F PPP1R12B PRKCA PRKD2 PRRC2C PRRT2 PSPC1 PTPN4 PTPRG PTX3 RAB31 RALGDS RARG RASAL2 RASSF2 RASSF4 RBM15 RELB RELL1 RELT REST RFFL RFX3 RGP1 RHBDF2 RHOB RICTOR RNF122 RNF213 ROM1 RP1L1 RREB1 RSRP1 SAMD1 SAMD10 SBF2 SCAPER SEMA4C SERINC5 SERTAD1 SETMAR SH2D3C SH3PXD2B SHISA2 SIK1 SIRPA SKI SLC16A3 SLC30A1 SLC35G2 SLC4A8 SLC66A2 SMAD1 SMAD6 SMAD7 SMOX SNAI1 SNPH SNRPA1 SNX29 SOBP SOCS1 SRRM2 SSH2 STARD9 STC1 STX1A SYNE3 TACC1 TAMALIN TANC1 TBC1D2 TBPL1 TBXAS1 TEAD3 TENT5A TGFA TGFB3 TGFBR2 THSD1 TMCC3 TMEM204 TMEM70 TMTC2 TNFAIP3 TNFRSF10D TNFRSF19 TNIK TOB2 TOP2A TPM1 TRA2A TRAM2 TRAPPC6A TRIB1 TRIB3 TRIM24 TRIM36 TRIM44 TRPM7 TRRAP TSC22D4 TSPAN13 TTC21A TTLL3 TYRO3 UBE2B UHRF2 USF3 UTRN VLDLR VMP1 VPS13D WDR27 WDR7 WDR81 WNT7B WNT9A WTIP XRN1 XYLB ZBTB37 ZC3HAV1L ZCCHC2 ZFP36L1 ZFP82 ZFPM1 ZHX3 ZNF550 ZNF583 ZNF696 ZNF860 ZSWIM9

Column: mmc5.xlsx-MPO_IP_nuclear_fraction_8h-Unnamed_4
Genes (293): ACLY ACTG1 ACTN1 ACTR2 ARG1 ARGLU1 ARID1A ARPC3 ATP5F1A BCLAF1 BLMH CALD1 CALML5 CAPZA1 CAPZB CASP14 CAT CAV1 CAVIN1 CCT2 CCT3 CCT4 CCT5 CCT6A CCT7 CCT8 CDSN CHTOP CKAP4 CKB CLNS1A CORO1C CPA4 CSTA CTSD DBN1 DCD DDB1 DDX1 DDX17 DDX21 DDX5 DEK DHX9 DSC1 DSC3 DSG1 DSP ECM1 EEF1G EEF2 EFTUD2 EIF3A EIF3I EIF4B ENO1 EPRS1 ERH FABP5 FBL FLNA FN1 GAPDH GGCT GRN H1-0 H1-10 H1-2 H1-4 H1-5 H4C1 HBB HECTD1 HMGA1 HMGA2 HMGN1 HMGN2 HNRNPA0 HNRNPA2B1 HNRNPA3 HNRNPC HNRNPD HNRNPDL HNRNPH3 HNRNPK HNRNPL HNRNPM HNRNPR HNRNPU HNRNPUL1 HNRNPUL2 HP1BP3 HSP90AA1 HSP90AB1 HSPA5 HSPA8 HSPB1 HSPD1 HTATSF1 HUWE1 IFI16 ILF2 ILF3 IVNS1ABP JUP KPLCE KPRP LDHA LDHB LGALS7 LIMA1 LMNA LMNB1 LUC7L2 LUZP1 MATR3 MCM4 MPO MVP MYBBP1A MYH10 MYH9 MYO1C MYO5A NASP NAT10 NEXN NOC3L NONO NOP2 NOP56 NOP58 NPM1 NUCLEOLIN NUMA1 NUP93 PARP1 PCBP1 PCNA PES1 PFN1 PGAM1 PGK1 PHB1 PHB2 PKM PKP1 PLEC POF1B PPIA PPP1R12A PRDX1 PRDX2 PRMT1 PRMT5 PRPF19 PRPF3 PRPF8 PRPS2 PSIP1 PSMA1 PSMC4 PSMD1 PSMD10 PSMD7 PUM3 RALY RBBP4 RBBP7 RBM10 RBM14 RPL10A RPL11 RPL12 RPL13 RPL14 RPL15 RPL17 RPL18 RPL18A RPL19 RPL21 RPL23 RPL23A RPL24 RPL27 RPL27A RPL28 RPL29 RPL3 RPL30 RPL31 RPL32 RPL34 RPL35 RPL35A RPL36AL RPL38 RPL4 RPL5 RPL6 RPL7 RPL7A RPL8 RPL9 RPS10 RPS11 RPS12 RPS13 RPS14 RPS15 RPS15A RPS16 RPS17 RPS18 RPS19 RPS2 RPS20 RPS23 RPS24 RPS25 RPS27 RPS27A RPS28 RPS3 RPS3A RPS4X RPS6 RPS7 RPS8 RPS9 RPSA RRBP1 RRP12 S100A11 SART1 SBSN SERPINB12 SF3A3 SF3B2 SF3B3 SFPQ SLC25A6 SMARCA4 SMARCA5 SMARCC1 SMARCC2 SNRNP200 SNRPA SNRPD2 SNRPD3 SPTBN1 SQSTM1 SRRM1 SRRM2 SRSF1 SRSF3 SRSF6 SRSF7 SSB SVIL SYNCRIP TAF15 TCAF1 TCP1 TGM1 TGM3 THRAP3 TJP1 TJP2 TLN1 TMPO TOP1 TOP2B TPI1 TRA2B TUBA1C TUBB4B TXN U2SURP UBA1 UBA6 UBE2O UCHL1 USP5 VCP VDAC2 VIM WDR77 XRCC5 XRCC6 YBX1 ZNF326

Column: mmc5.xlsx-Phospho-_STY-Unnamed_2
Genes (17): BCLAF1 CMC4 CORO2B FCN1 GPLD1 H1-5 HNRNPU KLHL12 LARS2 MED16 MIOS PUM2 SMG1 SPIRE1 TCF24 TOP2A TUBA3E

Column: mmc6.xlsx-siRNActr_MPO_vs_siRNAILF3_MPO-Unnamed_7
Genes (42): AKAP12 ANO10 ANXA2 ATP6AP2 BIRC3 BMP4 CARD8 CHST1 CKS1B CSDE1 CTSB CXCR4 CYTL1 DCAF6 DNAJC10 FAM107A GABBR2 GDF15 GIMAP4 HNRNPR IGFBP7 ILF3 LMNA MAGT1 MEDAG MMP1 MMP10 MYL12B PEG10 PLAT PTX3 RPL13A RPS27L SERF2 SLC4A7 SOX4 SPOCK1 TCF4 TFPI2 TNIP1 UBE2M ZFR

Column: mmc6.xlsx-siRNAILF3_vs_siRNActr-Unnamed_7
Genes (104): ANO10 ANXA2 ARHGEF3 ARPC1A ASL ATF4 BIRC3 CARD8 CBX3 CCN1 CD320 CHST1 CHST2 CKS1B CMTM3 CSDE1 CTSB CTU2 CXCR4 CYTL1 DAZAP1 DKC1 DKK3 DNAJB4 DNAJC10 DNAJC2 DSTN EBNA1BP2 EDN1 FN1 GABBR2 GDF15 GRINA HMGB1 HNRNPA3 HSPA8 HTRA1 HYOU1 ID1 IGFBP7 ILF3 LIPG LTBP2 LYPD1 MAP1B MAP3K13 MEDAG MMP1 MMP10 MYCT1 MYL12B MYL9 NAA10 NDUFB7 NDUFS7 NIBAN1 NICOL1 NPDC1 NQO1 NR1H2 NT5E OCIAD2 PABPC4 PALMD PCDH1 PDCD4 PDGFB PEG10 PLAT PLAU PLS3 PODXL POLR1F PRR11 PRSS23 PTX3 RAP1A RBM3 RGS2 RHOB RPL13A RPL23A S100A6 SAC3D1 SDF4 SEC61B SERF2 SIGIRR SLC52A2 SOX18 SPARC SPOCK1 TCF4 TFPI2 TLE1 TM4SF18 TMSB4X TSPAN17 TSPAN4 UBE2M UBTD1 UBXN6 USP53 WDR43

Column: mmc6.xlsx-siRNAILF3_vs_siRNAILF3_MPO-Unnamed_7
Genes (12): ATF3 CCN1 CD9 EGR1 EPHA2 FOSB MYADM NFATC2 RCC2 TMSB4X TTYH3 UBTD1

Column: mmc6.xlsx-siRNActrNT_vs_siRNActr_MPO-Unnamed_7
Genes (36): ADAMTS1 ARL4C ATF3 CAVIN1 CDH5 CREB5 DUSP5 EDN1 EGR1 ERRFI1 FOSB HES1 IER2 INSIG1 JMJD1C JUNB KITLG KLF6 LMNA MCL1 MIDN MYADM NFATC2 NFKBIA RND3 RPL27A RPL37A RPS12 RPS16 RPS28 RPS29 RPS3 SERF2 STC1 TNFSF15 VIM

Column: mmc6.xlsx-DE_compared_in_2_conditions-Table_S5_-_Differentially_expressed_genes_determined_by_3_-end_sequencing_E_Pairwise_comparison_of_two_groups_Related_to_STAR_Methods
Genes (28): ANO10 ANXA2 BIRC3 CARD8 CHST1 CKS1B CSDE1 CTSB CXCR4 CYTL1 DNAJC10 GABBR2 GDF15 IGFBP7 ILF3 MEDAG MMP1 MMP10 MYL12B PEG10 PLAT PTX3 RPL13A SERF2 SPOCK1 TCF4 TFPI2 UBE2M

Column: mmc6.xlsx-DE_compared_in_2_conditions-Unnamed_2
Genes (5): ATF3 EGR1 FOSB MYADM NFATC2
